Gene lists read by software from the paper's tables and supplementary files (Rummagene). Names were converted to human gene symbols, whatever the organism studied; row order is not kept.

Genes (50): RPL11, RPL12, RPL13, RPL13A, RPL18, RPL18A, RPL23A, RPL24, RPL26, RPL27A, RPL28, RPL29, RPL32, RPL34, RPL35, RPL35A, RPL36, RPL36AL, RPL37, RPL37A, RPL38, RPL39, RPL39L, RPL8, RPL9, RPLP0, RPLP1, RPLP2, RPS11, RPS12, RPS14, RPS15, RPS15A, RPS16, RPS17, RPS18, RPS19, RPS20, RPS21, RPS26, RPS27, RPS27A, RPS28, RPS29, RPS3, RPS3A, RPS5, RPS6, RPS8, RPS9
Column: 41526_2024_400_MOESM1_ESM.xlsx-Ribosomal_proteins_RP-Ribosomal_proteins_RP; 41526_2024_400_MOESM1_ESM.xlsx-Ribosomal_proteins_RP-Unnamed_1

Genes (24): AHSP, ALAS2, BLVRB, BMP6, CYBRD1, DENND3, E2F2, GATA1, GLRX5, GPX1, HBB, HBD, HBG2, HBM, HBQ1, HBZ, HP, INHBB, MBD3, NR2C2, TAL1, TF, TMPRSS6, ZBTB7A
Column: 41526_2024_400_MOESM1_ESM.xlsx-Hemoglobin-Hemoglobin; 41526_2024_400_MOESM1_ESM.xlsx-Hemoglobin-Unnamed_1

Genes (47): SLC10A7, SLC11A1, SLC12A6, SLC14A1, SLC15A4, SLC16A14, SLC17A3, SLC19A2, SLC1A7, SLC22A15, SLC22A4, SLC23A1, SLC23A3, SLC25A10, SLC25A24, SLC25A36, SLC25A37, SLC25A39, SLC25A44, SLC26A7, SLC26A8, SLC27A5, SLC28A2, SLC29A4, SLC2A13, SLC2A3, SLC2A4, SLC35E3, SLC35F5, SLC35G5, SLC36A1, SLC38A5, SLC39A3, SLC41A2, SLC45A4, SLC49A4, SLC4A1, SLC4A10, SLC51A, SLC5A10, SLC5A9, SLC6A6, SLC6A8, SLC6A9, SLC7A11, SLC8A1, SLCO4C1
Column: 41526_2024_400_MOESM1_ESM.xlsx-Solute_Carriers_SLC-Solute_Carrier_SLC; 41526_2024_400_MOESM1_ESM.xlsx-Solute_Carriers_SLC-Unnamed_1

Genes (35): ATP5F1D, ATP5F1E, ATP5MC1, ATP5ME, ATP5MF, ATP5PO, COX14, COX4I1, COX6A1, COX6B1, COX6B2, COX8A, MRPL11, MRPL12, MRPL14, MRPL23, MRPL27, MRPL28, MRPL41, MRPL54, MRPS12, MRPS34, MRPS5, NDUFA1, NDUFA3, NDUFAF8, NDUFB10, NDUFB11, NDUFB2, NDUFB7, NDUFB8, NDUFS5, NDUFS6, NDUFS8, NDUFV2
Column: 41526_2024_400_MOESM1_ESM.xlsx-Mitochondria-Mitochondria

Genes (44): ATP5F1D, ATP5F1E, ATP5MC1, ATP5ME, ATP5MF, ATP5PO, COX14, COX4I1, COX6A1, COX6B1, COX6B2, COX8A, MRPL11, MRPL12, MRPL14, MRPL23, MRPL27, MRPL28, MRPL41, MRPL54, MRPS12, MRPS34, MRPS5, MT-ATP6, MT-ATP8, MT-CO2, MT-CO3, MT-ND2, MT-ND3, MT-ND4, MT-ND4L, MT-ND6, NDUFA1, NDUFA3, NDUFAF8, NDUFB10, NDUFB11, NDUFB2, NDUFB7, NDUFB8, NDUFS5, NDUFS6, NDUFS8, NDUFV2
Column: 41526_2024_400_MOESM1_ESM.xlsx-Mitochondria-Unnamed_1

Genes (26): AK1, AK9, CA1, CYB5R4, DMTN, DYRK3, EGLN1, EPB42, FRMD3, GYPA, GYPB, GYPC, HIF1A, KEL, KLF1, RHCE, SH2B2, SMIM1, SPTA1, SPTB, TIMP1, TMOD1, TRIM10, TRIM58, TSPO2, XK
Column: 41526_2024_400_MOESM1_ESM.xlsx-Erythrocyte-Erythrocyte; 41526_2024_400_MOESM1_ESM.xlsx-Erythrocyte-Unnamed_1

Genes (15): ATRX, BCAM, BMP2K, CIMAP1B, CNPY2, FAAP20, FAAP24, FANCB, MOSPD2, NBN, PAGE2B, PIGA, RAD51, TMPRSS6, TMSB10
Column: 41526_2024_400_MOESM1_ESM.xlsx-Anemia-Anemia; 41526_2024_400_MOESM1_ESM.xlsx-Anemia-Unnamed_1

Genes (18): ALAS2, BCAT1, CENPI, CLDND1, E2F1, ERBB2, FBXO48, GIMAP1, GPR180, KLRC4, RPS15A, SELL, SLC25A44, SLC4A1, TRAT1, TRUB1, TSPAN5, WBP1
Column: 41526_2024_400_MOESM1_ESM.xlsx-Common_genes-Common_genes; 41526_2024_400_MOESM1_ESM.xlsx-Common_genes-Unnamed_1

Paper: PMC11091056
